Gene lists read by software from the paper's tables and supplementary files (Rummagene). Names were converted to human gene symbols, whatever the organism studied; row order is not kept.

Genes (13): CCL2, GAPDH, GATA3, IL10, IL13, IL17A, IL2, IL4, IL6, MMP13, MMP3, SIRT1, TBX21
Column: emm2015124a.nxml--Gene
Caption: CA, USA. The primer designs for each specific gene relied on Primer Express Software (**Table 1**)  Sequences and accession numbers for the primers (forward, FOR; reverse, REV) used in real-time RT–PCRSIRT1TNF-αIL-1βIL-2IL-4IL-6IL-13IL-17IL-23IL-10IFN-γMCP-1MMP-3MMP-13T-betROR-γTGATA3Foxp3GAPDH

Paper: PMC4892877
